Paper: PMC11260385
Source: Rummagene, which extracts columns of genes from supplementary tables. Genes are given as human symbols even where the study used another organism, and not in the table's order.

Column: mmc1.xlsx-Upregulated-Unnamed_1
Genes (165): ABAT ABCB6 ACAN ADGRF5 ADH1B AKTIP ALDH3B1 AMOT AP1S2 AQP1 ARFGEF2 ARIH2 ATAD3B B2M BET1L BGN BTN2A1 CALD1 CALML5 CAMSAP2 CCDC180 CCDC186 CCDC87 CCNI CD9 CD99 CDH6 CELSR3 CHTF18 CKB CNN3 COL14A1 COL5A3 COPS2 COXFA4L2 CPNE7 CRIP1 CRLF1 CRYAB CXCL12 CYP1B1 DCAF1 DCP1A DMD ELF1 ELL2 EPB41L2 EPHB1 FADS2 FAM174A FBXO22 FGG FKRP FLNA FLNB FRRS1 FYN GABRP GALNT16 GBP2 GGT5 GSS GSTM4 HEATR4 HHIP HLA-B HOXA13 HPF1 HSPB6 IL36R INCENP IPO5 IRAK1BP1 IREB2 ITGA7 ITGA8 JAG1 KBTBD6 KCTD2 KHDRBS3 LGALS3BP LMCD1 LMNB1 LPP LRRC32 MAK16 MAP3K5 MARF1 MBD2 MBLAC1 MEF2D MFGE8 MGAT4B MICALL2 MIPEP MORF4L2 MYH11 MYL6 NADSYN1 NCALD NCOA5 NCOR2 NEDD1 NEDD9 NOS2 NQO1 NR2F2 NUCKS1 NUDT15 OLFML2B PALD1 PALLD PARP14 PIP4P1 PKP1 PLS3 PNMA2 PNPLA7 PPP3R1 PROCR PSMB9 RBM27 RBSN RELN RFC5 RGP1 RNF123 RNF17 RRAS RSRC2 RSU1 SAMD9 SBSPON SCAMP2 SLC38A10 SMS SPAG1 SPOCK1 STAT5B STXBP5L SULT1A1 TFPI THG1L TINAGL1 TMEM184B TMEM209 TMEM63A TMEM65 TMSB4X TMT1A TONSL TPM1 TPM4 TRIM5 TRIM65 TRIM7 TRIP4 TSC1 TTC28 UQCC2 WDR13 WDR43 XRCC1 ZFAND6 ZNF34

Column: mmc1.xlsx-Downregulated-Unnamed_1
Genes (220): ABCC1 ACADS AGPAT3 AKR1B1 ALX4 ANKRD13A ANKRD52 ANPEP ANXA1 ANXA5 APRT ARHGAP29 ARHGAP44 ARHGEF18 ARID3B AS3MT ASCC3 ATG4B ATP6V0D1 ATP6V1G1 AVL9 B3GAT3 BCL2L2 BICC1 BOD1 BRD2 C19orf18 C1orf50 CADM1 CARD16 CASC3 CAV2 CCDC158 CD163L1 CDKN1A CDKN2A CEP170B CNOT4 CNOT8 COL18A1 COPRS CPPED1 CPZ CRABP2 CRELD2 CROT CRTC2 CTHRC1 CTR9 CTSA CTSB CTSK CUL7 CYB5R2 DCTN2 DDHD2 DGLUCY DNAH8 DNAL1 DPCD EHHADH EPB41L3 EPHB6 EXT1 EXTL2 FABP5 FAM47B FBXO44 FER FIBIN FLNC FUCA1 GALNT12 GAPDHS GLA GNS GPC6 GPI GPN3 GPRC5A GRK6 GSKIP GTF2A1 HAPLN1 HEG1 HIBADH HMGA2 HSD17B6 HSP90AA1 HSPA2 ICAM1 IRF2BP1 IRS2 IVL KCTD5 KMT2C LOXL1 LRP2 MAB21L2 MACF1 MACIR MAN1A1 MAVS MB21D2 MBOAT7 MGST1 MKLN1 MLKL MMP14 MMP2 MSI2 MVK NAA25 NACC1 NAMPT NBL1 NIBAN2 NPTN NRBP2 OCIAD1 OSBP2 OTUD4 OVCH1 P4HTM PARN PATL1 PDZRN3 PEX11B PID1 PIP4P2 PKM PLAU POFUT1 POLE POLG PPIG PPL PRDX6 PRKD1 PRKD2 PRODH PSG3 PSG5 PTEN PTMS PYROXD2 RAB3B RAB5C RALB RBBP6 RBP4 RFLNB RMDN2 RP9 RTF2 RTN4 S100A16 SCOC SCRN1 SDC3 SEC14L2 SEC22B SERPINC1 SFRP1 SH2D4A SH3BP1 SLC22A6 SLC2A1 SLC3A2 SLC9A7 SMAD7 SNF8 SNX30 SNX31 SPATA20 SPATA22 SRPK2 STK11IP STK17A STK4 STUB1 STX3 STXBP6 SV2B TANC2 TAPT1 TBC1D21 TCEAL4 TES TFPI2 TFRC TJAP1 TMEM86A TMOD2 TPRG1L TRAPPC9 TRIM16 TRMT6 TRPC4 TSGA10 TSPAN4 TSPYL5 TTPAL TXLNG TXNDC17 UBA1 UBE2Q1 UCHL1 USHBP1 UXT VPS13A WDR26 WHAMM WIPF2 XPO6 XRCC4 ZDHHC20 ZEB1 ZNF318 ZZEF1
